Paper: PMC2562356
Source: Rummagene, which extracts columns of genes from supplementary tables. Genes are given as human symbols even where the study used another organism, and not in the table's order.

Column: v1.xml-Table_1-Status_of_Probe_Sets
Genes (11): CENPB ESR2 GCAT INPP5F MAP4K4 MGMT MYBBP1A PATZ1 RIOX1 TLE4 TRRAP
